Source: Rummagene, which extracts columns of genes from supplementary tables. Genes are given as human symbols even where the study used another organism, and not in the table's order.

Genes (24): HLA-DPA1, HLA-DQA1, HLA-DOA, HLA-F, HLA-E, HLA-DOB, HLA-C, HLA-DRB1, HLA-DRB3, TAP2, HLA-DRB4, HLA-DQB1, HLA-DRB5, MICA, HLA-B, HLA-A, HLA-G, HLA-DMA, MICB, TAP1, HLA-DMB, HFE, HLA-DRA, HLA-DPB1
Column: 41398_2020_722_MOESM1_ESM.docx-0-Unnamed_0
Caption: controls. Sample and SNP quality control (QC) and SNP imputation are described in the **Supplementary Materials**  Supplementary Materials (Data and Methods)

Paper: PMC7026069
